Paper: PMC12379227
Gene lists read by software from the paper's tables and supplementary files (Rummagene). Names were converted to human gene symbols, whatever the organism studied; row order is not kept.

Column: NIHMS2038914-supplement-3.xlsx-D_AD_biomarkers-Higginbotham_et_al_2020
Genes (50): AKAP12 ALDOA CALM2 CAMK2G CD74 CHI3L1 CRK DDAH1 DTD1 DYNC1I1 ENOPH1 ENSA GAP43 GDA GDI1 GDI2 GLOD4 GNPDA1 GOT1 GSS ISLR ITGAM ITGB2 LAMP5 MAP7D1 MAPT MARCKS MDH1 ME1 NEDD8 NME1 NPEPPS NTN1 PDCD5 PDLIM5 PDXP PEBP1 PGAM1 PGK1 PKM PPIA PPP5C SCRN1 SH3BGRL3 SKAP1 SUMO3 TCEAL6 TXNRD1 YWHAE YWHAZ

Column: NIHMS2038914-supplement-3.xlsx-D_AD_biomarkers-Common_in_Higginbotham_et_al_2020_and_RS24h_APP_PS1_Sleep_APP_PS1_up
Genes (26): CAMK2G CD74 CRK DTD1 ENO1 GDI1 GDI2 GLOD4 HPRT1 ITGB2 MAP7D1 MARCKS NEDD8 NPEPPS PDCD5 PGAM1 PGK1 PPP3R1 PPP5C SH3BGRL3 SUMO3 TXNRD1 YWHAB YWHAE YWHAG YWHAZ

Column: NIHMS2038914-supplement-3.xlsx-D_AD_biomarkers-Common_in_Higginbotham_et_al_2020_and_RS24h_APP_PS1_RS24h_WT_up
Genes (33): ALDOA CRK DTD1 ENO1 ENSA FABP3 GDI2 GGCT GLOD4 GNPDA1 GOT1 GSS MAP7D1 MARCKS MDH1 MDP1 ME1 NEDD8 NME1 NPEPPS PDCD5 PDLIM5 PEBP1 PGK1 PKM PPP3R1 PPP5C SH3BGRL3 SUMO3 TXNRD1 YWHAB YWHAE YWHAG

Column: NIHMS2038914-supplement-3.xlsx-D_AD_biomarkers-Guo_et_al_2024_biologically_clinically_defined_AD_list
Genes (258): AAGAB AGAP3 AGFG1 AHSA1 AKR1B1 AKT3 ALDOA AMPH AP2A2 ASB9 ATOX1 ATP6V1F ATXN3 BAG6 BASP1 BMPER BOLA3 C11orf68 CAB39 CAB39L CACYBP CALB2 CAMK2B CAMLG CCDC50 CES3 CHGA CHIT1 CHKB CHN1 CINP CISD1 CLINT1 CNOT1 CNOT9 CNRIP1 COX5A CPLX1 CPLX2 CRIM1 CRK CRKL CSRP3 CSTB CTNNA1 CTNNBIP1 CYRIB DCLK1 DDAH1 DLG2 DLG4 DNAJB14 DNAJB2 DNAJB8 DNAJB9 DNAJC5B DOC2B DPY30 DTD1 EFHD2 EHD3 EIF4B EIF4G2 ELAVL2 ENO2 EPHA3 EPN1 FABP3 FAF2 FHIT FIS1 FKBP1A FLII FSCN1 FUBP1 GABARAP GABARAPL1 GABBR1 GAGE2D GAP43 GARS1 GAS7 GDA GDI1 GFAP GGA1 GGA3 GGCT GLO1 GLUL GOT2 GPI GSR GSS GUK1 HAGH HAGHL HOMER1 HOPX HPCAL1 HPRT1 HS2ST1 HSP90AB1 IDI1 IGBP1 ISOC1 ITSN1 KAZALD1 KBTBD11 LACTB2 LGALSL LIN7A LIN7B LRRFIP2 MAGI2 MAP1LC3A MAP1LC3B MAP2K1 MAPK1 MAPRE1 MAPRE3 MARCKSL1 MDH1 ME1 MMP10 MMP16 MVB12B NCALD NCK2 NCKIPSD NECAB1 NEFH NEFL NRGN NSFL1C NT5DC3 NUDC NUDT2 NUDT3 OLR1 PARK7 PDCD5 PDE1B PDE6D PDHX PDLIM4 PDLIM5 PEA15 PEBP1 PEX14 PFDN2 PFDN4 PGAM1 PGP PHYHIPL PIGR PIN1 PLCB1 PLCD1 PPIA PPM1B PPP1R1A PPP3R1 PRDX3 PRKAR1A PRKCG PRRT2 PSAT1 PSMA2 PSMA7 PSMB6 PTPA PTPN11 PUDP RABL6 RAD23A RAD23B RAF1 RANBP3 RBFOX2 RCAN2 RWDD1 SCN2B SFRP1 SH3BGRL2 SH3GL2 SH3PXD2B SHANK1 SHANK3 SLIT1 SLIT2 SMAP1 SMOC1 SMOC2 SMURF1 SNCG SPART SPON1 SPP1 ST13 STAMBPL1 STMN1 STMN2 STMN3 STX1A STX7 STX8 SUGT1 SUMO2 SUMO3 SUMO4 SYF2 SYNE2 SYT1 SYT12 SYT5 TAGLN3 TBCB TCEAL3 TCEAL5 TIPRL TMOD2 TMOD3 TNFRSF1B TOLLIP TP53I13 TPT1 TREM1 TTC9 TWF2 TXNL1 TXNRD1 UBB UBE2D4 UBE2H UBE2K UBE2N UBE2V1 UBE2V2 UBE2Z UBL4A UBQLN2 UBQLN3 UBQLN4 UCHL1 UFC1 VAPA VPS26A VPS4A VSNL1 VTI1B WWC1 YWHAB YWHAE YWHAG YWHAH YWHAQ YWHAZ

Column: NIHMS2038914-supplement-3.xlsx-D_AD_biomarkers-Common_in_Guo_et_al_2024_and_RS24h_APP_PS1_RS24h_WT_up
Genes (75): AKR1B1 AP2A2 ATOX1 BAG6 CAB39 CAB39L CACYBP CHIT1 CRK CRKL CSRP3 CSTB CYRIB DTD1 EIF4B FIS1 FUBP1 GARS1 GDI1 GOT2 GPI GSR HOPX HPCAL1 HPRT1 HSP90AB1 IGBP1 ISOC1 MAP2K1 MAPK1 MAPRE1 MAPRE3 MARCKSL1 NSFL1C NUDC PDCD5 PFDN2 PFDN4 PGAM1 PGP PIN1 PLCD1 PPM1B PPP3R1 PRDX3 PRKAR1A PSMA2 PSMA7 PSMB6 PTPA PTPN11 ST13 STX7 SUGT1 SUMO2 SUMO3 TBCB TIPRL TOLLIP TPT1 TXNL1 TXNRD1 UBE2N UBE2V1 UBE2V2 VAPA VPS26A VPS4A VTI1B YWHAB YWHAE YWHAG YWHAH YWHAQ YWHAZ

Column: NIHMS2038914-supplement-4.xlsx-B_CSF_IPA-Symbol_gene
Genes (2336): A2M AACS AAK1 AAMDC AARS1 ABCC3 ABCE1 ABCF1 ABCF2 ABHD14B ABRACL ABRAXAS2 ACAA1 ACAA2 ACACA ACADL ACADM ACADS ACADVL ACAT1 ACAT2 ACE ACHE ACLY ACO1 ACO2 ACOT7 ACP1 ACSL1 ACSS2 ACTA1 ACTB ACTBL2 ACTC1 ACTG1 ACTL6A ACTN1 ACTN2 ACTN4 ACTR1A ACTR1B ACTR2 ACTR3 ACY1 ACYP1 ACYP2 ADA ADAM10 ADAM23 ADAMTS1 ADAMTS2 ADAMTS3 ADAMTS4 ADD1 ADD2 ADD3 ADGRB2 ADGRE5 ADGRL1 ADGRL3 ADH1C ADH5 ADIPOQ ADK ADPGK ADPRH ADPRHL1 ADPRS ADSL ADSS1 ADSS2 AEBP1 AFM AGA AGFG1 AGL AGO2 AGRN AGT AHCY AHCYL2 AHNAK AHNAK2 AHSA1 AHSG AIMP1 AIP AK1 AK2 AK3 AKAP12 AKR1A1 AKR1B1 AKR1E2 AKR7A2 AKT1S1 ALAD ALB ALCAM ALDH1A1 ALDH1A2 ALDH1B1 ALDH1L1 ALDH2 ALDH4A1 ALDH6A1 ALDH7A1 ALDH9A1 ALDOA ALDOC AMBP AMPD1 AMPH AMY2A AMY2B ANG ANK1 ANKFY1 ANKRD13A ANKRD2 ANPEP ANTXR2 ANXA1 ANXA11 ANXA2 ANXA3 ANXA4 ANXA5 ANXA6 ANXA7 AP1B1 AP1G1 AP1M1 AP2A1 AP2A2 AP2M1 APAF1 APBB1IP APCS APEH APEX1 API5 APIP APLP1 APLP2 APOA1 APOA2 APOA4 APOB APOBEC2 APOBR APOC4 APOD APOE APOF APOH APOM APP APPL1 APRT ARCN1 ARF3 ARF4 ARF5 ARFIP1 ARG1 ARHGAP1 ARHGAP17 ARHGAP45 ARHGDIA ARHGDIB ARHGEF1 ARHGEF6 ARIH2 ARL3 ARL6IP5 ARMH4 ARPC1A ARPC1B ARPC2 ARPC3 ARPC4 ARPC5 ARPC5L ARPP19 ARSA ARSB ARSG ART3 AS3MT ASAH1 ASAH2 ASL ASPA ASPN ASPRV1 ASPSCR1 ASRGL1 ASS1 ATE1 ATF6B ATG3 ATG7 ATIC ATL3 ATOX1 ATP1A1 ATP1A2 ATP1B1 ATP1B3 ATP2A1 ATP2A2 ATP5F1A ATP5F1B ATP5F1C ATP5F1D ATP5IF1 ATP5MF ATP5PD ATP5PF ATP5PO ATP6AP1 ATP6V1A ATP6V1B2 ATP6V1C1 ATP6V1E1 ATP6V1F ATP6V1G1 ATP6V1H ATXN10 AXL AZGP1 B2M B3GNT2 B4GALNT1 B4GALT1 B4GAT1 BABAM1 BABAM2 BAG1 BAG3 BAG5 BAG6 BANF1 BASP1 BAX BCAM BCAN BCAT1 BCAT2 BCHE BCL2L13 BDNF BGN BID BIN1 BIN2 BKGD BLMH BLVRA BLVRB BMP1 BOLA1 BPGM BPHL BPNT1 BPNT2 BRK1 BSG BTD BTF3 BTF3L4 BUB3 BZW1 BZW2 C11orf58 C1QA C1QB C1QBP C1QC C1QTNF5 C1R C1S C2 C3 C5 C6 C7 C8A C8B C8G C9 CA1 CA2 CA3 CAB39 CAB39L CACHD1 CACNA2D1 CACNA2D2 CACNA2D3 CACYBP CAD CADM1 CADM2 CADM3 CADM4 CALB1 CALB2 CALCB CALML5 CALR CALU CALY CAMK1 CAMK2B CAMK2G CAMP CAND1 CAND2 CANT1 CANX CAP1 CAP2 CAPG CAPN1 CAPN2 CAPN3 CAPNS1 CAPRIN1 CAPZA1 CAPZA2 CAPZB CARHSP1 CARNMT1 CARS1 CARTPT CASP3 CASP8 CASQ1 CAST CAT CAVIN1 CAVIN2 CBFB CBLN1 CBLN3 CBLN4 CBR1 CBR3 CBX1 CBX3 CBX5 CCAR1 CCDC124 CCDC25 CCDC43 CCDC6 CCN2 CCN3 CCT2 CCT3 CCT4 CCT5 CCT6A CCT7 CCT8 CD109 CD14 CD177 CD200 CD248 CD2AP CD34 CD44 CD47 CD48 CD55 CD5L CD63 CD74 CD83 CD93 CD99L2 CDC37 CDH1 CDH13 CDH15 CDH2 CDH4 CDH5 CDK5 CDKN1B CDKN2C CDV3 CEACAM1 CELA1 CELSR2 CEND1 CES1 CFAP68 CFD CFH CFHR1 CFI CFL1 CFL2 CFP CGREF1 CHGA CHGB CHI3L1 CHIA CHIT1 CHL1 CHMP1A CHMP4B CHORDC1 CHST15 CIAPIN1 CKB CKM CKMT2 CLEC3B CLIC1 CLIC4 CLIP1 CLNS1A CLSTN1 CLSTN3 CLTA CLTB CLTC CLU CLUH CLYBL CMAS CMBL CMPK1 CMPK2 CNBP CNDP2 CNPY2 CNRIP1 CNTFR CNTN1 CNTN2 CNTN4 CNTN6 CNTNAP2 CNTNAP4 COASY COCH COL15A1 COL18A1 COL1A1 COL1A2 COL3A1 COL4A2 COL6A1 COL6A3 COLEC12 COMMD3 COMP COMT COPA COPB1 COPB2 COPG1 COPS3 COPS4 COPS5 COPS7A COPS8 COPZ1 COQ8A COQ9 CORO1A CORO1B CORO1C COTL1 COX17 COX4I1 COX5A COX6B1 COX7A1 COXFA4 CP CPB2 CPE CPLX2 CPN1 CPN2 CPNE1 CPNE2 CPNE3 CPOX CPPED1 CPQ CPSF6 CRABP2 CRAT CREBBP CREG1 CRIP1 CRK CRKL CRLF3 CROT CRP CRTAC1 CRYAB CRYL1 CRYM CRYZ CS CSAD CSDE1 CSE1L CSF1 CSF1R CSK CSNK2A1 CSNK2B CSPG4 CSPG5 CSRP1 CSRP3 CST3 CST6 CSTB CSTF2 CSTF3 CTBP1 CTBS CTSA CTSB CTSC CTSD CTSF CTSG CTSH CTSO CTSS CTSV CTSZ CUL1 CUL3 CUL5 CUTA CUTC CXCL16 CYB5A CYCS CYFIP1 CYGB CYRIB CYTH1 CYTL1 CZIB DAB2 DAG1 DARS1 DBI DBNL DBT DCC DCN DCPH1 DCPS DCTN1 DCTN2 DCTN4 DCUN1D1 DCUN1D2 DDAH1 DDAH2 DDB1 DDI2 DDOST DDT DDX1 DDX17 DDX19A DDX39B DDX5 DDX6 DECR1 DENR DERA DES DFFA DGCR2 DGLUCY DHDH DHFR DHRS11 DHX15 DHX29 DIAPH1 DKK3 DLAT DLD DLG1 DLK1 DLST DMTN DNAJA2 DNAJB11 DNAJB4 DNAJC8 DNAJC9 DNASE2 DNER DNM1 DNM1L DNM2 DNPEP DOCK11 DOCK2 DOCK8 DOK2 DPP3 DPP4 DPP7 DPT DPYSL2 DPYSL3 DPYSL4 DRG1 DSC3 DSTN DTD1 DTD2 DTNA DUSP23 DUSP29 DUSP3 DYNC1H1 DYNC1LI1 DYNLL2 DYNLRB1 ECH1 ECHDC1 ECHS1 ECI1 ECM1 ECM2 ECPAS ECRG4 EDC4 EDF1 EDN3 EEA1 EEF1A1 EEF1A2 EEF1B2 EEF1D EEF1G EEF2 EFCAB14 EFEMP1 EFEMP2 EFHD2 EFNA3 EFNB2 EFNB3 EGFR EHD1 EHD2 EHD4 EIF1AY EIF2A EIF2S1 EIF2S2 EIF2S3 EIF3A EIF3B EIF3C EIF3D EIF3E EIF3F EIF3G EIF3H EIF3I EIF3J EIF3L EIF3M EIF4A1 EIF4A2 EIF4A3 EIF4B EIF4E EIF4EBP1 EIF4EBP2 EIF4G1 EIF4H EIF5 EIF5A EIF5B EIF6 ELANE ELAVL1 ELOC EMILIN1 EMILIN2 EML2 ENDOG ENO1 ENO2 ENO3 ENOPH1 ENPP2 ENPP5 ENSA EPB41 EPB41L2 EPB42 EPDR1 EPHA4 EPHB4 EPHX2 EPRS1 EPS15 EPS15L1 EPX ERAP1 ERH ERN1 ERP29 ERP44 ESD ESM1 ESYT1 ETF1 ETFA ETFB ETFDH ETHE1 EXOSC4 EXT2 EXTL2 EZR F10 F12 F13A1 F13B F2 F5 F9 FABP3 FABP4 FABP5 FAF1 FAH FAHD1 FAM107B FAM120A FAM20C FAM3C FARSA FARSB FASN FAT2 FAU FBLN1 FBLN2 FBLN5 FBN1 FBP2 FBXO6 FCGR2B FCGRT FDPS FERMT3 FETUB FGA FGB FGFR1 FGFR2 FGFR3 FGG FGL2 FH FHL1 FHL3 FIS1 FKBP1A FKBP2 FKBP3 FKBP4 FKBP5 FLII FLNA FLNB FLNC FLOT1 FMOD FN1 FN3K FN3KRP FNBP1 FNTA FNTB FRG1 FRRS1L FSCN1 FSTL1 FTH1 FTL FUBP1 FUCA1 FUOM FXR1 FXYD6 G3BP1 G6PD GAA GALK1 GALM GALNS GALNT1 GALNT16 GALNT2 GALT GAMT GANAB GANC GAP43 GAPDH GAPVD1 GARS1 GART GAS6 GATD1 GBE1 GBP2 GC GCLC GCLM GCNT2 GDA GDI1 GDI2 GET3 GFAP GFRA1 GFRA2 GFUS GGACT GGCT GGH GHR GIMAP4 GLB1 GLO1 GLOD4 GLRX GLRX3 GLRX5 GLTP GLUD1 GLUL GM2A GMFB GMFG GMPPB GMPR GMPS GNAI2 GNB1 GNB2 GNPDA1 GNS GOLM1 GORASP2 GOT1 GOT2 GP1BA GPC1 GPCPD1 GPD1 GPD1L GPHN GPI GPLD1 GPR158 GPR37 GPR37L1 GPS1 GPT GPX1 GPX3 GPX4 GRB2 GRHPR GRIA4 GRN GRP GRPEL1 GSDMD GSK3A GSN GSPT1 GSPT2 GSR GSS GSTK1 GSTM1 GSTM3 GSTM4 GSTM5 GSTO1 GSTP1 GSTZ1 GTF2F1 GUSB GYG1 GYS1 H1-0 H1-2 H1-3 H2AC20 H6PD HABP2 HADH HADHA HADHB HAGH HARS1 HBE1 HBEGF HBG2 HBQ1 HCFC1 HCLS1 HCRT HDDC2 HDDC3 HDGF HDGFL2 HDHD2 HDLBP HEBP1 HEG1 HEPH HEXA HEXB HGFAC HIBADH HIBCH HIKESHI HINT1 HK1 HK2 HK3 HLA-A HMBS HMGB2 HNRNPA0 HNRNPA2B1 HNRNPAB HNRNPC HNRNPD HNRNPDL HNRNPF HNRNPH1 HNRNPH2 HNRNPK HNRNPL HNRNPLL HNRNPM HNRNPR HNRNPU HNRNPUL1 HNRNPUL2 HOMER1 HOOK3 HOPX HP HP1BP3 HPCAL1 HPRT1 HPX HS1BP3 HSBP1 HSD17B10 HSP90AA1 HSP90AB1 HSP90B1 HSPA12A HSPA13 HSPA1L HSPA2 HSPA4 HSPA4L HSPA5 HSPA8 HSPA9 HSPB1 HSPB2 HSPB3 HSPB6 HSPD1 HSPE1 HSPG2 HSPH1 HTRA1 HYAL1 HYOU1 HYPK IAH1 IARS1 ICAM1 IDE IDH1 IDH2 IDH3A IDH3B IDH3G IDS IFI16 IFI30 IFI35 IFIT3 IFITM3 IFNAR2 IGBP1 IGF1 IGF2 IGFALS IGFBP2 IGFBP3 IGFBP4 IGFBP5 IGFBP6 IGFBP7 IGLON5 IGSF1 IGSF8 IL16 IL18BP IL1R2 IL1RAP IL1RN IL6ST ILF2 ILF3 ILK IMPA1 IMPA2 IMPDH2 INMT INPP1 INPP5D IPO4 IPO5 IPO7 IPO9 IQGAP1 IRF3 ISG15 ISLR ISOC1 IST1 ISYNA1 ITGA5 ITGAM ITGB1 ITGB2 ITGBL1 ITIH1 ITIH2 ITIH3 ITIH4 ITIH5 ITM2B ITPA IVD JCHAIN JPT1 KARS1 KCTD12 KGD4 KHDRBS1 KHSRP KIAA0319 KIAA1549L KIF5A KIF5B KLC1 KLHL40 KLHL41 KLK6 KLKB1 KNG1 KPNA1 KPNA3 KPNA4 KPNB1 KRT1 KRT14 KRT5 KRT6B KRT76 KRT78 KRT79 KYAT1 KYAT3 L1CAM LACTB2 LAG3 LAMA2 LAMA4 LAMB1 LAMB2 LAMC1 LAMP1 LAMP2 LAMTOR1 LAMTOR5 LANCL1 LANCL2 LAP3 LARS1 LASP1 LBP LCAT LCMT1 LCN2 LCP1 LDB3 LDHA LDHB LDLR LFNG LGALS1 LGALS3 LGALS3BP LGMN LIFR LIMD2 LIMS1 LIN7C LINGO1 LIPE LMAN1 LMAN2 LMCD1 LMNA LMNB1 LMNB2 LPP LRG1 LRP1 LRPAP1 LRRC20 LRRC47 LRRC4B LRRC59 LRRN1 LRTM2 LSAMP LSM2 LSM3 LSM4 LSM5 LSM8 LSP1 LTA4H LTBP4 LTF LUC7L2 LUM LUZP2 LXN LY6D LY6E LY6H LY86 LYN LYNX1 LYPD1 LYPD6B LYPLA1 LYPLA2 LYVE1 LYZ LZIC MACROD1 MAN1A1 MAN2A1 MAN2A2 MAN2B1 MAN2B2 MAN2C1 MANBA MANF MAP2 MAP2K1 MAP2K2 MAP2K3 MAP2K4 MAP2K6 MAP4 MAP7D1 MAPK1 MAPK12 MAPK14 MAPK1IP1L MAPK3 MAPKAPK2 MAPKAPK3 MAPRE1 MAPRE3 MAPT MARCKSL1 MASP2 MAT2A MAT2B MB MBL2 MBNL1 MCAM MCTS1 MDH1 MDH2 MDP1 ME1 MECP2 MEGF10 MEGF9 MEMO1 MERTK MESD METAP2 METRN METTL26 MFGE8 MGAM MGAT5 MGP MIA3 MIF MINPP1 MKLN1 MLEC MMP14 MMP17 MMP2 MMP3 MMP8 MMP9 MOB1B MOCS2 MPI MPO MPP1 MPST MRC1 MRC2 MRI1 MROH2B MSLN MSN MSRA MSRB1 MSRB3 MST1 MT-CO2 MTAP MTHFD1 MTPN MUSTN1 MVP MYBPC1 MYBPC2 MYBPH MYDGF MYG1 MYH1 MYH13 MYH2 MYH4 MYH8 MYH9 MYL1 MYL11 MYL12A MYL2 MYL6 MYLK2 MYO18A MYO1C MYO1F MYO1G MYOC MYOM1 MYOM2 MYOT N4BP1 NAA15 NAA25 NAA50 NAAA NACA NAE1 NAGA NAGK NAMPT NANS NAP1L1 NAP1L4 NAPA NAPG NAPRT NARS1 NASP NAXD NAXE NCAM1 NCAM2 NCAN NCF1 NCF2 NCF4 NCK1 NDRG1 NDRG2 NDRG4 NDUFA12 NDUFAB1 NDUFS1 NDUFS4 NDUFV1 NDUFV2 NDUFV3 NEB NECAP2 NECTIN1 NEDD8 NEGR1 NEK7 NEK9 NELL2 NENF NEO1 NEU2 NFASC NFATC1 NHERF1 NHLRC2 NIBAN1 NIBAN2 NID1 NID2 NIPSNAP2 NIT1 NIT2 NLE1 NLGN2 NLGN3 NME1 NME2 NMRAL1 NMT1 NOL3 NONO NOTCH2 NPC2 NPDC1 NPEPL1 NPEPPS NPL NPLOC4 NPM1 NPPC NPTX1 NPTX2 NPTXR NPY NQO1 NQO2 NRBP1 NRCAM NRDC NRN1 NRN1L NRP1 NRXN1 NRXN2 NSF NSFL1C NSG1 NT5C NT5C3A NT5C3B NTM NTNG1 NTRK2 NUB1 NUBP1 NUCB1 NUCB2 NUCLEOLIN NUDC NUDCD2 NUDT16 NUDT2 NUDT5 NUDT9 NUP93 NUTF2 NXN OAF OAT OBI1 OGDH OGFR OGN OGT OLA1 OLFM1 OLFM4 OLFML1 OLFML2B OLFML3 OMD OMG OPCML OPLAH OSBP OSGEP OSTF1 OTUD6B OXCT1 OXR1 OXSR1 OXT P4HB PA2G4 PABPC1 PABPC4 PABPN1 PACSIN2 PACSIN3 PADI2 PADI4 PAFAH1B1 PAFAH1B2 PAFAH1B3 PAICS PAK1 PAK2 PALM PALMD PAM PANK4 PAOX PARK7 PARP1 PBXIP1 PC PCBP1 PCBP2 PCCA PCCB PCDH1 PCDH17 PCDH7 PCDH8 PCDH9 PCNA PCNP PCOLCE PCSK1 PCSK1N PCSK2 PCYOX1 PCYT1A PCYT2 PDAP1 PDCD4 PDCD5 PDCD6 PDCD6IP PDGFA PDGFRA PDHA1 PDHB PDIA3 PDIA4 PDIA6 PDLIM1 PDLIM5 PDLIM7 PDXK PDXP PDYN PEA15 PEBP1 PENK PEPD PEX19 PF4 PFAS PFDN1 PFDN2 PFDN4 PFDN5 PFDN6 PFKL PFKM PFKP PFN1 PFN2 PGAM1 PGAM2 PGD PGK1 PGK2 PGLS PGLYRP1 PGLYRP2 PGM1 PGM2 PGM3 PGM5 PGP PHB1 PHB2 PHGDH PHKA1 PHKB PHOSPHO1 PHPT1 PHYHIP PHYKPL PI16 PIANP PICALM PIGR PIK3CD PIK3IP1 PIN1 PIN4 PIP PIP4K2B PIR PITHD1 PITPNA PITPNB PKIA PKLR PKM PLA1A PLA2G15 PLA2G7 PLAA PLAC8 PLBD1 PLBD2 PLCB2 PLCD1 PLCL2 PLD3 PLD4 PLEC PLEK PLEKHD1 PLEKHO2 PLG PLIN3 PLIN4 PLOD1 PLOD3 PLPBP PLS3 PLTP PLXDC2 PLXNB2 PMCH PMM2 PNKP PNOC PNP PNPO POLR2I POMGNT1 PON1 POSTN PPA1 PPA2 PPAT PPIA PPIB PPIC PPID PPIH PPIL1 PPM1A PPM1B PPM1F PPM1G PPME1 PPP1CA PPP1CB PPP1R11 PPP1R14C PPP1R1A PPP1R2 PPP1R7 PPP2CA PPP2CB PPP2R1A PPP2R2A PPP2R5A PPP2R5D PPP2R5E PPP3CA PPP3CB PPP3R1 PPP5C PPP6R3 PPT1 PRAM1 PRAP1 PRCP PRDX1 PRDX2 PRDX3 PRDX4 PRDX5 PRDX6 PRELP PREP PRKAA1 PRKACA PRKAG1 PRKAR1A PRKAR2A PRKCSH PRMT1 PRMT5 PRNP PROC PROCR PROS1 PROZ PRPF8 PRRC2C PRRT2 PRRT3 PRSS1 PRTN3 PRUNE1 PRXL2B PSAP PSAT1 PSMA1 PSMA2 PSMA3 PSMA4 PSMA5 PSMA6 PSMA7 PSMB1 PSMB10 PSMB2 PSMB3 PSMB4 PSMB5 PSMB6 PSMB7 PSMB8 PSMB9 PSMC1 PSMC2 PSMC3 PSMC4 PSMC5 PSMC6 PSMD1 PSMD11 PSMD12 PSMD13 PSMD2 PSMD3 PSMD4 PSMD5 PSMD6 PSMD7 PSMD9 PSME1 PSME2 PSME3 PSMG1 PTBP1 PTBP3 PTER PTGDS PTGES3 PTGR1 PTGR2 PTK2B PTN PTPA PTPN11 PTPN6 PTPRC PTPRF PTPRG PTPRK PTPRM PTPRN PTPRN2 PTPRS PTPRZ1 PTRHD1 PURA PURB PVALB PXDN PXN PYCARD PYCR3 PYGB PYGL PYGM PYM1 QDPR QNG1 QPCT QSOX1 RAB10 RAB11B RAB11FIP5 RAB14 RAB18 RAB1A RAB1B RAB21 RAB2A RAB5A RAB5B RAB5C RAB7A RABEP2 RABGGTA RABIF RAC1 RAC2 RACK1 RAD23A RAD23B RALA RALGAPA2 RAN RANBP1 RAP1A RAP1B RAP1GDS1 RARRES2 RARS1 RBBP4 RBBP7 RBBP9 RBM3 RBM39 RBP1 RBP4 RCC2 RCN1 RCN3 RCSD1 RDX REEP5 RELN RELT RENBP RET REXO2 RFESD RFK RGMA RGMB RGS10 RHEB RHOA RHOG RIDA RIGI RNASE1 RNASE4 RNASET2 RNF114 RNF123 RNF213 RNH1 RNMT RNPEP ROBO1 ROCK1 ROCK2 RPE RPIA RPL10 RPL10A RPL11 RPL12 RPL13 RPL14 RPL15 RPL17 RPL18 RPL18A RPL19 RPL21 RPL22 RPL23 RPL24 RPL26 RPL27 RPL28 RPL3 RPL30 RPL31 RPL35 RPL38 RPL4 RPL5 RPL6 RPL7 RPL7A RPL8 RPLP0 RPLP2 RPN1 RPN2 RPRD1B RPS10 RPS11 RPS12 RPS13 RPS14 RPS15A RPS16 RPS19 RPS2 RPS20 RPS21 RPS23 RPS24 RPS25 RPS26 RPS27A RPS28 RPS3 RPS4Y1 RPS5 RPS6 RPS6KA1 RPS6KA3 RPS7 RPS8 RPS9 RPSA RSU1 RTCA RTCB RTF2 RTN2 RTN3 RTN4 RTN4RL2 RTRAF RUFY1 RUNDC3A RUVBL1 RUVBL2 RYR1 S100A1 S100A10 S100A13 S100A4 S100A6 S100A8 S100A9 S100B SAA1 SAA2-SAA4 SAE1 SAFB SAMHD1 SAR1B SARNP SARS1 SBSN SCG2 SCG3 SCG5 SCGB1A1 SCLY SCRG1 SCRN1 SCRN2 SCRN3 SCUBE1 SDCBP SDF2L1 SDF4 SDHA SDHB SEC13 SEC22B SEC23A SEC23B SEC24B SEC24C SEC24D SEC31A SELENBP1 SELENOM SELENOP SELL SELPLG SEMA4A SEMA4B SEMA6A SEMA6D SEMA7A SEPHS1 SEPHS2 SEPTIN11 SEPTIN2 SEPTIN7 SEPTIN9 SERBP1 SERPINA1 SERPINA10 SERPINA3 SERPINA6 SERPINA7 SERPINB1 SERPINB6 SERPINC1 SERPIND1 SERPINE1 SERPINF1 SERPINF2 SERPING1 SERPINH1 SERPINI1 SET SETD3 SETD7 SEZ6 SEZ6L SEZ6L2 SF3A1 SF3B3 SFN SFPQ SGCE SGSH SGTA SH3BGRL SH3BGRL3 SH3BP1 SH3GL1 SH3GLB1 SH3KBP1 SH3PXD2B SHISA5 SHISA7 SHMT1 SHOC2 SIAE SIRPA SIRT2 SIRT5 SKP1 SLC12A2 SLC16A1 SLC25A12 SLC25A4 SLC25A5 SLC39A10 SLC39A6 SLC3A2 SLC4A1 SLITRK1 SLK SLTM SMAD3 SMAP2 SMC3 SMOC1 SMPD1 SMPDL3A SMPX SMS SMTNL1 SMTNL2 SMYD1 SNAP23 SNCA SNCB SNCG SND1 SNF8 SNRNP200 SNRNP70 SNRPB SNRPD2 SNRPD3 SNRPF SNTA1 SNU13 SNX1 SNX12 SNX18 SNX2 SNX27 SNX3 SNX5 SNX6 SOD1 SOD2 SOD3 SORCS1 SORCS2 SORCS3 SORD SORL1 SORT1 SPARC SPARCL1 SPINT2 SPOCK1 SPOCK2 SPOCK3 SPON1 SPON2 SPP1 SPP2 SPR SPRED2 SPTA1 SPTAN1 SPTB SPTBN1 SQSTM1 SRA1 SRI SRL SRM SRP14 SRSF1 SRSF2 SRSF3 SRSF4 SRSF7 SSB SSBP1 SST SSU72 ST13 ST8SIA1 ST8SIA5 STAM STAT1 STAT3 STAT5B STIP1 STK26 STK38 STK4 STMN1 STRAP STRN3 STX12 STX1B STX7 STXBP1 SUB1 SUCLA2 SUCLG1 SUCLG2 SUGT1 SUMO1 SUMO2 SUMO3 SUSD5 SVEP1 SVIL SYAP1 SYN1 SYNCRIP SYNE1 SZRD1 TAC1 TACC2 TAF15 TAFA2 TAFA5 TAGLN TAGLN2 TAGLN3 TALDO1 TAOK3 TARDBP TARS1 TARS3 TAX1BP3 TBCA TBCB TCEA1 TCN2 TCP1 TECR TF TFG TFRC TGFB2 TGFBI TGFBR3 TGM2 THBS1 THBS4 THEM6 THOP1 THTPA THUMPD1 THY1 TIGAR TIMM13 TIMP1 TIMP2 TIPRL TKFC TKT TLN1 TMA7 TMEM132A TMEM132B TMOD3 TMPO TMX1 TNFRSF1A TNFRSF21 TNNC2 TNNI2 TNNT3 TNPO1 TNPO3 TNR TNXB TOLLIP TOM1 TOMM34 TOR1AIP1 TPD52 TPD52L2 TPI1 TPM3 TPP1 TPP2 TPPP TPPP3 TPR TPT1 TRAP1 TRAPPC3 TREM2 TREML1 TRIM28 TRIM72 TRIP10 TRMT112 TRNT1 TSC22D1 TSC22D4 TSG101 TSLIG1 TSLIG3B TSN TSNAX TST TTC38 TTLL12 TTN TTR TUBA1B TUBA1C TUBA4A TUBA8 TUBB TUBB2A TUBB2B TUBB3 TUBB4B TUFM TWF1 TWF2 TXLNB TXN TXN2 TXNDC12 TXNDC17 TXNDC5 TXNL1 TXNRD1 TXNRD2 TYRO3 U2AF2 UAP1 UAP1L1 UBA1 UBA2 UBA3 UBA5 UBA6 UBAC1 UBE2B UBE2D3 UBE2F UBE2G1 UBE2I UBE2K UBE2L3 UBE2M UBE2N UBE2O UBE2R2 UBE2V1 UBE2V2 UBE3A UBR4 UBXN1 UCHL1 UCHL3 UCHL5 UCMA UFC1 UFD1 UFM1 UGDH UGGT1 UGP2 UNC45B UPF1 UQCRB UQCRC1 UQCRC2 UQCRHL UROD UROS USO1 USP14 USP15 USP19 USP24 USP4 USP47 USP5 USP8 USP9X VAPA VAPB VARS1 VASN VASP VAT1 VAV1 VBP1 VCAM1 VCAN VCL VCP VDAC1 VDAC3 VGF VIM VIP VPS18 VPS25 VPS26A VPS26B VPS29 VPS35 VPS35L VPS37C VPS4A VPS4B VSTM2A VSTM2B VTA1 VTI1B VTN VWA5A VWC2 VWF WARS1 WBP2 WDR1 WDR44 WDR77 WFDC2 WFIKKN2 WIPF1 WNK1 XDH XIRP1 XPNPEP1 XPO1 XYLT1 YARS1 YBX1 YBX3 YIPF3 YKT6 YTHDF3 YWHAB YWHAE YWHAG YWHAH YWHAQ YWHAZ ZBED5 ZBTB9 ZFAND5 ZNF207 ZNF408 ZNF706 ZYX

Column: NIHMS2038914-supplement-4.xlsx-C_Extracellular_fluid_IPA-ECF_GENE_y
Genes (100): ACTB ACTG1 ACTR3 AHCY ALB ALDOA ARHGDIA ARHGDIB ARPC1B ARSB ASXL2 ATP5F1A ATP5F1B B2M C3 CAMP CAP1 CD177 CFL1 CHI3L1 CLPX CORO1A COTL1 CST3 CTSB CTSZ DIRAS2 DSP DSTN EEF1A1 ELANE ENO1 F2 FETUB FGA FLNA GAPDH GC GIT2 GPI GSN H1-2 H1-3 HP HPX HSPA8 HSPA9 IDH1 IDH2 ITGB2 ITIH4 KNG1 KRT1 KRT13 KRT14 KRT16 KRT5 KRT6B KRT75 KRT76 KRT78 KRT8 LCN2 LCP1 LDHA LTF LYZ MDH1 MMP8 MMP9 MPO PFN1 PGD PGK1 PGLYRP1 PPIA PRDX5 PRDX6 PRSS1 PRTN3 PTGDS S100A9 SERPINA1 SERPINA3 SERPINB1 SERPINC1 SH3BGRL3 SOD1 TAGLN2 TERF1 TF THBS1 TPI1 TTR TXN VCL WDR1 YWHAE YWHAG YWHAZ
